Paper: PMC11662150
Source: Rummagene, which extracts columns of genes from supplementary tables. Genes are given as human symbols even where the study used another organism, and not in the table's order.

Column: CBF-42-e70036-s002.xlsx-Sheet1-Target
Genes (16): ASH2L, KDM1A, KDM3B, KDM4A, KDM4B, KDM5A, KDM5B, KDM5C, KMT5A, PHF2, RBBP5, SETD1A, SETD7, SETDB1, SMYD2, SUV39H1

Column: CBF-42-e70036-s001.xlsx-Relative_Expression_Data-Unnamed_1
Genes (7): ASH2L, KMT5A, RBBP5, SETD1A, SETD7, SETDB1, SUV39H1

Column: CBF-42-e70036-s001.xlsx-Relative_Expression_Data-Unnamed_11
Genes (7): KDM1A, KDM4A, KDM4B, KDM4C, KDM5B, KDM5C, PHF2
